Paper: PMC4490363
Gene lists read by software from the paper's tables and supplementary files (Rummagene). Names were converted to human gene symbols, whatever the organism studied; row order is not kept.

Column: ncomms8209-s1.pdf-11-Target_gene_human
Caption: Supplementary InformationSupplementary Figures 1-42, Supplementary Tables 1-2
Genes (6): AHR, CYP1A1, GAPDH, NANOG, POU5F1, SOX2
